Gene lists read by software from the paper's tables and supplementary files (Rummagene). Names were converted to human gene symbols, whatever the organism studied; row order is not kept.

Genes (5): B2M, MEF2D, MYF5, RPL37, TBP
Column: jpm-12-01986.pdf-0-Primer

Paper: PMC9783533
